Paper: PMC6165870
Gene lists read by software from the paper's tables and supplementary files (Rummagene). Names were converted to human gene symbols, whatever the organism studied; row order is not kept.

Column: fncel-12-00317.nxml--Gene
Caption: of SVZ of lateral ventricles and the hippocampus DG through exosomes (Lee et al., 20**1**)  Polypeptides identified in exosomes derivate from Mesenchymal Stem Cells (MSC)CCL2SIRT1WNT3APTX3THBS1GDF15CDC42DPYSL2PSAPBDNFNGFFGF2CXCL12EFNA2VEGFAMAPTBACE1APPPRNPCD81TSPAN6CD9SMPD3
Genes (23): PRNP, VEGFA, APP, EFNA2, MAPT, BDNF, WNT3A, THBS1, SMPD3, TSPAN6, SIRT1, CD9, CCL2, FGF2, GDF15, CDC42, PSAP, CD81, NGF, CXCL12, DPYSL2, PTX3, BACE1
